Paper: PMC10302540 (part 11 of 19)
Gene lists read by software from the paper's tables and supplementary files (Rummagene). Names were converted to human gene symbols, whatever the organism studied; row order is not kept.

Column: mmc4.xlsx-G4_VE-Names_of_the_transcripts_with_Gi4_0_01
Caption: Table S4
Genes (1526): A2ML1, ABCA12, ABCC9, ABCD2, ABI3, ABI3BP, ABLIM2, ABLIM3, ACAN, ACAP1, ACHE, ACP5, ACSL5, ACTBL2, ACTC1, ACY3, ADA2, ADAM12, ADAM19, ADAM8, ADAMDEC1, ADAMTS10, ADAMTS12, ADAMTS14, ADAMTS15, ADAMTS2, ADAMTS4, ADAMTS6, ADAMTSL4, ADAP2, ADCY7, ADCYAP1, ADGRE1, ADGRE2, ADGRE3, ADGRF4, ADGRG3, ADGRG5, ADGRG7, ADORA3, ADRA2A, ADRB2, AEBP1, AFAP1L1, AFAP1L2, AGAP2, AGMAT, AGPAT4, AHNAK2, AICDA, AIF1, AIM2, AJAP1, AKAP5, AKNAD1, ALDH1A3, ALOX15B, ALOX5, ALOX5AP, ALOXE3, ALPG, ALPK2, ALPP, AMIGO2, AMPD3, AMZ1, ANGPT2, ANGPTL2, ANGPTL4, ANK1, ANKRD55, ANPEP, ANTXR2, ANXA1, ANXA13, ANXA2R, ANXA8, ANXA8L1, AOAH, APBB1IP, APCDD1L, APOBEC3A, APOBEC3G, APOBEC3H, APOBR, APOC1, APOC2, APOE, APOL1, APOL3, APOL4, APOL6, AQP3, AQP9, AREG, ARHGAP15, ARHGAP22, ARHGAP25, ARHGAP30, ARHGAP4, ARHGAP45, ARHGAP9, ARHGDIB, ARHGEF6, ARL14, ARPC1B, ARRDC5, ARSI, ASB2, ASPN, ATG9B, ATP10A, ATP6V0D2, ATP8B4, AXL, B2M, BAIAP2L2, BASP1, BATF, BATF2, BATF3, BCL2A1, BDKRB1, BEAN1, BGN, BHLHE22, BICC1, BIN2, BIRC3, BIRC7, BLK, BMP1, BMP2, BNIP5, BST1, BST2, BTBD19, BTK, BTLA, BTN3A1, BTN3A3, C11orf21, C16orf54, C19orf33, C19orf38, C1QA, C1QB, C1QC, C1QTNF6, C1R, C1S, C1orf162, C1orf54, C2, C3, C3AR1, C4A, C4BPA, C5AR1, C5AR2, C5orf46, C5orf58, C6orf141, CACNA1A, CADM3, CALHM5, CALHM6, CAMK1G, CAMK2N1, CAPG, CAPN3, CARD11, CARD16, CARD9, CARMIL2, CASP1, CASP10, CASP4, CASP5, CASS4, CATSPER1, CAV1, CAVIN3, CCDC170, CCDC68, CCDC69, CCDC88B, CCL13, CCL17, CCL18, CCL19, CCL2, CCL20, CCL21, CCL22, CCL24, CCL3, CCL3L1, CCL4, CCL4L2, CCL5, CCL7, CCL8, CCN4, CCN6, CCND2, CCNI2, CCNP, CCR1, CCR2, CCR4, CCR5, CCR6, CCR7, CCR8, CCRL2, CD109, CD14, CD163, CD163L1, CD177, CD180, CD19, CD1A, CD1B, CD1C, CD1D, CD1E, CD2, CD200R1, CD209, CD22, CD226, CD244, CD247, CD248, CD27, CD274, CD28, CD300A, CD300C, CD300E, CD300LB, CD300LF, CD33, CD37, CD38, CD3D, CD3E, CD3G, CD4, CD40, CD40LG, CD48, CD5, CD52, CD53, CD6, CD68, CD69, CD7, CD70, CD72, CD74, CD79A, CD79B, CD80, CD84, CD86, CD8A, CD8B, CD93, CD96, CDA, CDC42EP5, CDH16, CDH17, CDH3, CDSN, CDX1, CEACAM21, CEACAM3, CEACAM4, CEACAM6, CELF2, CEMIP, CERKL, CETP, CFB, CFH, CFI, CFP, CGAS, CHI3L1, CHI3L2, CHIT1, CHN1, CHRDL2, CHRNA1, CHRNA9, CHST11, CHSY3, CIITA, CIMAP1B, CLDN1, CLDN14, CLDN2, CLEC10A, CLEC11A, CLEC12A, CLEC12B, CLEC17A, CLEC2B, CLEC4A, CLEC4D, CLEC4E, CLEC4G, CLEC5A, CLEC6A, CLEC7A, CLEC9A, CLIC2, CLIC3, CLIC5, CLMP, CLRN3, CMKLR1, CMKLR2, CMPK2, CMTM7, CNGB1, CNR2, COL10A1, COL11A1, COL12A1, COL13A1, COL16A1, COL17A1, COL1A1, COL1A2, COL22A1, COL3A1, COL5A1, COL5A2, COL5A3, COL6A1, COL6A2, COL6A3, COL7A1, COL8A1, CORO1A, COTL1, COX4I2, COX6B2, COXFA4L3, CPA3, CPA4, CPNE5, CPXM1, CPZ, CR1, CR2, CRCT1, CRIP1, CRTAM, CRYBB1, CRYBG2, CSF1, CSF1R, CSF2, CSF2RA, CSF2RB, CSF3, CSF3R, CSMD2, CST1, CST2, CST6, CST7, CTHRC1, CTLA4, CTSK, CTSL, CTSS, CTSW, CX3CR1, CXCL1, CXCL10, CXCL11, CXCL13, CXCL2, CXCL3, CXCL5, CXCL6, CXCL8, CXCL9, CXCR1, CXCR2, CXCR3, CXCR4, CXCR5, CXCR6, CYBB, CYP24A1, CYP26B1, CYP27B1, CYP27C1, CYRIA, CYSLTR1, CYSLTR2, CYTH4, CYTIP, DAB2, DAPP1, DAZL, DCANP1, DCBLD1, DCLK3, DCSTAMP, DDX60, DDX60L, DEFB103B, DEFB4A, DIO3, DMBT1, DNAAF3, DNAH17, DNAH5, DNAJC5B, DOCK10, DOCK2, DOCK4, DOCK8, DOK2, DOK3, DOK5, DPEP1, DPEP2, DPP4, DPYD, DSE, DSG1, DSG3, DTHD1, DTX1, DUSP5, DYNLT4, DYSF, EBF1, EBI3, ECM1, EDNRA, EGFLAM, EHD2, ELFN2, ELOVL3, EMB, EMILIN2, EMP3, ENKUR, EOMES, EPB41L3, EPGN, EPHB2, EPSTI1, ERAP2, EREG, ERG, ESM1, ESR1, ETS1, ETV7, EVA1A, EVI2A, EVI2B, EXOC3L4, F2R, F3, FABP6, FAM20A, FAM25A, FAM25G, FAM78A, FAP, FAS, FASLG, FBLN2, FBLN7, FBN1, FBXO2, FBXO39, FCAMR, FCAR, FCER1G, FCER2, FCGR1A, FCGR2A, FCGR2B, FCGR2C, FCGR3A, FCGR3B, FCHO1, FCMR, FCN1, FCRL1, FCRL2, FCRL3, FCRL4, FCRL5, FCRL6, FCRLA, FDCSP, FERMT3, FFAR2, FGD2, FGD3, FGF7, FGL2, FGR, FHL2, FLI1, FLRT2, FLT3, FLT3LG, FLVCR2, FMNL1, FMO1, FMO2, FN1, FNDC1, FOLR2, FOSL1, FOXC2, FOXD1, FOXL1, FOXP3, FOXS1, FPR1, FPR2, FPR3, FSCN1, FSTL3, FUOM, FUT7, FXYD2, FXYD5, FYB1, G0S2, GAB3, GABRD, GAPT, GARIN5B, GAS1, GASK1B, GATA3, GBP1, GBP2, GBP3, GBP4, GBP5, GFI1, GFPT2, GGT5, GGTA1, GIMAP1, GIMAP2, GIMAP4, GIMAP5, GIMAP6, GIMAP7, GIMAP8, GJA4, GJB2, GJB3, GJB4, GJD3, GLI3, GLIPR1, GLIPR2, GLIS1, GLT8D2, GMFG, GNA15, GNG2, GNGT2, GNLY, GOLGA7B, GPA33, GPR132, GPR141, GPR15, GPR153, GPR15LG, GPR171, GPR174, GPR176, GPR18, GPR183, GPR25, GPR34, GPR39, GPR55, GPR65, GPR68, GPR82, GPR84, GPRC5A, GPSM3, GRAMD1B, GRAP, GRAP2, GREM1, GRIN2D, GRIN3B, GRIP2, GSDMA, GSDMC, GUCY1A1, GUCY1A2, GZMA, GZMB, GZMH, GZMK, GZMM, H1-3, HAMP, HAPLN3, HAS2, HAVCR2, HCAR2, HCAR3, HCK, HCLS1, HCST, HDAC9, HELZ2, HEPH, HEPHL1, HES2, HES4, HFE, HGF, HIC1, HIVEP3, HK3, HKDC1, HLA-A, HLA-B, HLA-C, HLA-DMA, HLA-DMB, HLA-DOA, HLA-DOB, HLA-DPA1, HLA-DPB1, HLA-DQA1, HLA-DQA2, HLA-DQB1, HLA-DQB2, HLA-DRA, HLA-DRB1, HLA-DRB5, HLA-E, HLA-F, HLA-G, HLX, HMGA2, HOXB5, HOXB6, HOXB9, HOXC10, HRH1, HS3ST2, HS3ST3A1, HSD11B1, HSH2D, HSPA6, HTR1D, HTR2A, HTR7, HTRA3, HTRA4, HVCN1, ICAM1, ICAM4, ICOS, IDO1, IDO2, IER5, IFFO1, IFI16, IFI27, IFI30, IFI35, IFI44, IFI44L, IFI6, IFIH1, IFIT1, IFIT2, IFIT3, IFITM1, IFITM2, IFITM3, IFNE, IFNG, IGF2BP3, IGFBP6, IGFBP7, IGFL1, IGFL2, IGFLR1, IGFN1, IGSF21, IGSF6, IKZF1, IKZF3, IL10, IL10RA, IL11, IL12RB1, IL12RB2, IL13RA2, IL15, IL15RA, IL16, IL17C, IL18, IL18BP, IL18R1, IL18RAP, IL1A, IL1B, IL1RN, IL20, IL20RB, IL21R, IL22RA2, IL23A, IL24, IL26, IL27RA, IL2RA, IL2RB, IL2RG, IL31RA, IL32, IL33R, IL36G, IL36RN, IL3RA, IL4I1, IL4R, IL6, IL7, IL7R, IL9R, INHBA, INPP4B, INPP5D, IPCEF1, IRAG2, IRAK2, IRF1, IRF4, IRF7, IRF8, IRX1, ISG15, ISG20, ISLR, ISM1, ITGA11, ITGA3, ITGA4, ITGA5, ITGAD, ITGAL, ITGAM, ITGAX, ITGB2, ITGB6, ITGB7, ITIH3, ITK, IVL, JAK2, JAK3, JAKMIP1, JAML, JCHAIN, JPH2, JSRP1, KBTBD8, KCNA3, KCNK13, KCNS1, KCP, KHDC1L, KIAA1755, KIF12, KIF17, KIF19, KIF21B, KIFC3, KIR2DL4, KIRREL1, KLHDC7B, KLHL6, KLK10, KLK5, KLK6, KLK7, KLK8, KLRB1, KLRC1, KLRC2, KLRC3, KLRC4, KLRD1, KLRK1, KMO, KRT14, KRT16, KRT17, KRT23, KRT5, KRT6A, KRT6B, KRT6C, KRT7, KRT75, KRT80, KYNU, L1CAM, L1TD1, LAG3, LAIR1, LAIR2, LAMA3, LAMA4, LAMC2, LAMP3, LAMP5, LAPTM5, LAT, LAT2, LAX1, LCK, LCP1, LCP2, LDHAL6B, LGALS1, LGALS2, LHFPL2, LHFPL6, LILRA1, LILRA2, LILRA3, LILRA4, LILRA5, LILRA6, LILRB1, LILRB2, LILRB3, LILRB4, LILRB5, LIMS3, LIPG, LOXL2, LPAR4, LPL, LPXN, LRRC15, LRRC25, LSP1, LST1, LTA, LTB, LTBP1, LTBP2, LUM, LY6D, LY6E, LY75, LY86, LY9, LY96, LYL1, LYPD1, LYPD5, LYVE1, LYZ, M1AP, MAF, MAFB, MALL, MAP3K7CL, MAP4K1, MARCO, MATK, MCEMP1, MCHR1, MCTP1, MCUB, MDFI, MEDAG, MEF2C, MEFV, MEI1, MEIS3, MFAP2, MFNG, MIA, MICAL2, MICB, MILR1, MISP, MLKL, MME, MMP1, MMP10, MMP11, MMP12, MMP13, MMP25, MMP28, MMP3, MMP7, MMP8, MMP9, MNDA, MNMIP1, MOB3B, MPEG1, MPO, MPP1, MRC1, MROH6, MS4A1, MS4A14, MS4A4A, MS4A6A, MS4A7, MSC, MSLN, MSN, MSR1, MST1R, MT2A, MUC12, MUC13, MUC16, MUC17, MUC2, MX2, MXRA5, MXRA8, MYEOV, MYO1F, MYO1G, MYO7A, MYO7B, MYOM3, NABP1, NAV3, NCCRP1, NCF1, NCF2, NCF4, NCKAP1L, NCR1, NCR3, NDP, NEURL3, NFAM1, NFE2, NIBAN3, NID2, NIPAL4, NKAIN4, NKG7, NLGN4Y, NLRC3, NLRC4, NLRC5, NLRP1, NLRP12, NLRP3, NNMT, NOD2, NOX4, NOX5, NRP2, NRROS, NT5E, NTM, NTNG2, NTRK1, NTSR1, NUGGC, OAS1, OAS2, OAS3, OASL, OLFM4, OLFML2B, OLR1, OR51E2, OSCAR, OSM, OTOA, OTOF, P2RX1, P2RX7, P2RY10, P2RY13, P2RY6, P2RY8, P4HA3, PADI1, PADI2, PADI4, PAEP, PAG1, PAPLN, PAPPA, PARP14, PARP15, PARVG, PATL2, PAX5, PAX8, PCDHGA11, PCDHGA12, PCDHGB7, PCDHGC5, PCED1B, PCOLCE, PDCD1, PDCD1LG2, PDE1B, PDE3A, PDE4B, PDE6G, PDGFRB, PDLIM7, PDPN, PDZK1IP1, PEAK3, PEAR1, PECAM1, PERM1, PGF, PGLYRP4, PI15, PI3, PIK3AP1, PIK3CD, PIK3CG, PIK3R5, PIK3R6, PILRA, PIM2, PIWIL1, PLA2G2A, PLA2G2D, PLA2G2F, PLA2G4C, PLA2G4D, PLA2G4E, PLA2G7, PLAAT4, PLAU, PLAUR, PLCB2, PLCH2, PLD4, PLEK, PLEK2, PLEKHF1, PLEKHN1, PLEKHO2, PLEKHS1, PLK2, PLK3, PLPPR4, PLSCR1, PLXDC1, PLXNC1, PMEPA1, PML, PMP22, PNOC, PODNL1, POSTN, POU2F2, POU3F1, PPBP, PPP1R14D, PPP1R16B, PPP1R18, PRAM1, PRDM1, PRDM8, PRF1, PRG2, PRKCB, PRKCQ, PROK2, PRR16, PRRG1, PRRX1, PRSS3, PSMB10, PSMB8, PSMB9, PSTPIP1, PTAFR, PTCRA, PTGDR, PTGDS, PTGES, PTGFR, PTGIR, PTGS1, PTGS2, PTHLH, PTPN22, PTPN7, PTPRC, PTPRCAP, PTPRE, PTPRH, PTPRO, PYGL, PYHIN1, QPCT, RAB31, RAB33A, RAC2, RAET1E, RAET1G, RARRES1, RASAL3, RASGRF1, RASGRF2, RASGRP2, RASGRP3, RASGRP4, RASSF4, RCN3, RCSD1, REG4, RELT, REM1, RENBP, RFTN1, RGS1, RGS13, RGS18, RGS20, RGS4, RHCG, RHEBL1, RHEX, RHOF, RHOH, RIN3, RIPOR2, RIPOR3, RNASE1, RNASE2, RNASE6, RNASE7, RNF186, RNF222, ROS1, RRAD, RRAS, RSAD2, RSPO3, RTP4, RUBCNL, RUFY4, RUNX2, S100A10, S100A12, S100A2, S100A3, S100A4, S100A7, S100A7A, S100A8, S100A9, S100B, S1PR4, SAA1, SAA2, SAA4, SACK1A, SAMD3, SAMD4A, SAMD9, SAMD9L, SAMHD1, SAMSN1, SARDH, SASH3, SBSN, SCEL, SCIMP, SCML4, SDS, SECTM1, SELL, SELPLG, SEMA6B, SEMA7A, SERPINA1, SERPINA3, SERPINB2, SERPINB4, SERPINB7, SERPINB9, SERPINE1, SERPING1, SFMBT2, SFRP2, SFRP4, SH2B3, SH2D1A, SH2D1B, SH2D2A, SH3KBP1, SH3TC1, SH3TC2, SHD, SHISAL1, SHISAL2A, SIGLEC1, SIGLEC10, SIGLEC12, SIGLEC14, SIGLEC5, SIGLEC6, SIGLEC7, SIGLEC8, SIGLEC9, SIRPA, SIRPB1, SIRPB2, SIRPG, SIT1, SKAP1, SLA, SLA2, SLAMF1, SLAMF6, SLAMF7, SLAMF8, SLAMF9, SLC10A6, SLC11A1, SLC13A5, SLC15A3, SLC16A2, SLC17A9, SLC1A3, SLC22A1, SLC22A3, SLC22A4, SLC24A4, SLC28A3, SLC2A3, SLC2A5, SLC2A6, SLC31A2, SLC38A5, SLC43A3, SLC49A3, SLC5A1, SLC6A1, SLC6A12, SLC6A14, SLC6A20, SLC6A7, SLC7A7, SLCO1B3, SLCO2B1, SLCO4A1, SLFN12L, SLPI, SMCO2, SMIM3, SMTNL1, SNAI1, SNX10, SNX20, SOCS1, SOD2, SOD3, SORCS2, SP110, SP140, SP6, SPAG4, SPARC, SPHK1, SPI1, SPIB, SPN, SPNS3, SPOCD1, SPOCK2, SPON2, SPP1, SPRR1B, SPRR2A, SPRR2D, SPRR2E, SPRR2G, SQOR, SRGN, ST8SIA4, STAB1, STAC3, STAP1, STAT1, STAT4, STAT5A, STEAP4, STING1, STK10, STK17B, STRA6, STRIP2, STX11, SUCNR1, SUGCT, SULF1, SULF2, SULT2B1, SUSD3, SYNE3, SYT8, SYTL3, TAGAP, TAP1, TAP2, TARP, TASL, TBC1D10C, TBX21, TBXAS1, TCAF2, TCIRG1, TCL1A, TDO2, TESPA1, TFEC, TFPI2, TGFB1, TGFB2, TGFB3, TGFBI, TGM1, TGM2, TH, THBS1, THBS2, THEMIS, THEMIS2, THSD1, THY1, TICAM2, TIFAB, TIGIT, TIMP1, TINAG, TIPE2, TIPE3, TLL1, TLR10, TLR2, TLR4, TLR6, TLR7, TLR8, TM4SF19, TM4SF20, TMC8, TMCC3, TMED7-TICAM2, TMEM106A, TMEM119, TMEM150B, TMEM154, TMEM156, TMEM176A, TMEM176B, TMEM229B, TMEM236, TMEM255B, TMEM26, TMEM273, TMEM52B, TMEM71, TMEM86A, TMIGD2, TMPRSS3, TMSB10, TNC, TNF, TNFAIP3, TNFAIP6, TNFAIP8, TNFRSF10C, TNFRSF12A, TNFRSF13B, TNFRSF14, TNFRSF17, TNFRSF1B, TNFRSF4, TNFRSF6B, TNFRSF8, TNFRSF9, TNFSF10, TNFSF11, TNFSF12-TNFSF13, TNFSF13B, TNFSF14, TNFSF4, TNFSF8, TNFSF9, TNIP3, TNNI2, TNNT1, TNS4, TOR4A, TPK1, TPSAB1, TPSB2, TPSD1, TRABD2A, TRAF1, TRAF3IP3, TRANK1, TRAT1, TREM1, TREM2, TREML1, TREML2, TRIM10, TRIM15, TRIM21, TRIM22, TRIM29, TRIM31, TRIM54, TRIM69, TRPC6, TRPM2, TRPV2, TSHZ3, TSPAN10, TSPAN11, TTC24, TUBB3, TWIST1, TWIST2, TXK, TYMP, TYROBP, UBA7, UBASH3A, UBASH3B, UBD, UBE2L6, UCN2, ULBP2, UNC13D, UNC5C, UPP1, VAMP5, VAV1, VCAM1, VCAN, VDR, VEGFC, VENTX, VGLL3, VIM, VMO1, VNN1, VNN2, VSIG4, WARS1, WAS, WDFY4, WFDC12, WIPF1, WNT2, WNT7A, XAF1, XCL2, XCR1, XDH, XIRP1, ZAP70, ZBED2, ZBP1, ZBTB32, ZC3H12D, ZEB2, ZFP57, ZIK1, ZMYND15, ZNF215, ZNF365, ZNF385D, ZNF469, ZNF683, ZNF80, ZNF804A, ZNF831

Column: mmc11.xlsx-G1_Negative-Names_of_the_transcripts_with_Gi1_-0_01
Caption: Table S11
Genes (422): ABCC4, ACSM1, ACTL10, ACY1, ADAM2, ADM2, ADRB1, ALB, ALDH3B2, ALOX15, AMACR, AMH, ANGPTL3, ANKRD34B, APLN, APOF, ARHGDIG, ARHGEF26, ARHGEF38, ASF1B, ASIC3, ASPHD1, ATP8A2, AURKB, B3GNT6, B4GALNT4, BAIAP2L2, BCAM, BDH1, BEND4, BICD1, BIK, BIRC5, BOP1, BUB1, BUB1B, C10orf95, C2orf72, CABP4, CACFD1, CACNA1D, CAMK2B, CAMK2N2, CAMKK2, CASKIN1, CBS, CCDC78, CCDC83, CCNB2, CDC20, CDC25C, CDC45, CDCA3, CDCA5, CDCA8, CDK1, CDKN3, CDT1, CELSR3, CENPA, CENPF, CENPM, CENPN, CENPU, CERS4, CFAP65, CGREF1, CHMP4C, CHTF18, CLDN3, CLDN7, CLEC18A, CLEC18B, COL9A2, CPLX1, CPNE7, CPT1B, CRACR2B, CREB3L4, CRISP3, CRYBA2, CST2, CTNND2, CTU1, CYSRT1, DBNDD1, DCXR, DEPDC1B, DIAPH3, DIRAS2, DLGAP5, DLL3, DLX1, DLX2, DNAAF3, DNAH5, DNAH8, DNASE1L2, DNASE2B, DUS1L, ELAVL2, EN2, EPCAM, EPHA10, EPHA8, EXO1, EXOSC4, EZH2, F12, FAAH, FABP5, FAM111B, FAM117B, FAM222A, FASN, FEV, FFAR2, FGFRL1, FHIT, FOLH1, FOXA1, FOXD1, FOXD4, FOXH1, FOXL2, FOXM1, FOXN4, FZD8, GAL, GALNTL6, GARIN5A, GDF1, GDF15, GGCT, GHRHR, GJB1, GLOD5, GLYATL1, GNG13, GOLM1, GPR160, GRIN3A, GRPR, GSC, GTSE1, H1-2, H2AC17, H2AC18, H2AC25, H2AC8, H2AJ, H2BC12, H3C10, H3C14, H4C11, H4C5, H4C8, HAGHL, HEBP2, HES4, HES6, HJURP, HMG20B, HMMR, HOXB13, HOXC4, HOXC5, HOXC6, HPN, HPX, HS3ST4, HSF4, HSPE1, HYPK, ICA1, IL36RN, IMPDH2, INSM1, IQGAP3, IRX4, ISX, KCNC2, KCNG3, KCNN2, KIF18B, KIF20A, KIF2C, KIF4A, KIFC1, KIFC2, KISS1R, KLHL35, KLK12, KLK14, KLK15, KLK2, KLK3, KRT18, KRTAP5-1, LMX1B, LRFN1, LRRC26, LRRC56, LRRC7, LUZP2, MAPK8IP2, MARCKSL1, MATK, MAZ, MBOAT2, MCCC2, MCRIP2, MELK, MESP1, METTL26, MEX3A, MGAT5B, MIF, MIOX, MKI67, MLPH, MMP26, MNX1, MOV10L1, MPC2, MRPL12, MRPL41, MS4A8, MSI1, MTARC1, MXD3, MYBL2, MYL5, NCAPG, NCAPH, NEDD4L, NEIL3, NEK2, NEK5, NETO2, NICOL1, NKAIN1, NKX2-2, NKX2-3, NKX3-1, NME1, NME1-NME2, NME3, NOP16, NPY, NUDT8, NUF2, NUTM2F, ONECUT2, OR51E2, OTX1, P2RY11, PAFAH1B3, PAM16, PAQR6, PAX1, PBK, PCDHA1, PCLAF, PCSK6, PDIA2, PDLIM5, PEX10, PHGR1, PIMREG, PKMYT1, PKP3, PLK1, PODXL2, POU5F1B, PPIB, PPP1R14B, PRAC1, PRAC2, PRDM12, PRR7, PRSS8, PTPRT, PTRHD1, PTTG1, PYCR1, PYCR3, RAB17, RAB26, RAB3D, RABEP2, RAC3, RAD54L, RAP1GAP, RASSF7, RFX6, RGS10, RGS11, RHPN1, RNF157, RNFT2, ROPN1B, RPL22L1, RPL28, RPL36, RPL36A, RPL37, RPL37A, RPL39, RPL7A, RPRML, RPS15, RPS2, RRM2, RUMY2, SAC3D1, SACK1H, SAMD10, SAMD5, SAPCD2, SAXO5, SBK1, SCNN1D, SDK1, SIM2, SKA1, SKA3, SLC19A1, SLC22A10, SLC24A5, SLC25A10, SLC25A22, SLC25A33, SLC25A45, SLC26A6, SLC33A2, SLC43A1, SLC45A2, SLC7A11, SLCO1A2, SLIT1, SMPDL3B, SMS, SNX22, SPAG5, SPC24, SPC25, SPDEF, SPDYA, SPON2, SPTBN2, SRCIN1, SRM, SSTR1, STEAP1, STX19, SYNE4, SYNGR2, TARP, TBX10, TDRD1, TEDC2, TERT, TFF3, TGM3, TK1, TLCD1, TM7SF2, TMEFF2, TMEM132A, TMEM145, TMEM184A, TMEM45B, TMEM52, TMSB15A, TMTC4, TOP2A, TPD52, TPRN, TPX2, TRAF4, TRIB1, TRIB3, TRIM36, TRIP13, TROAP, TRPM4, TRPM8, TSACC, TSPAN1, TSPAN13, TTC36, TTK, TUBB2A, TUBB3, TXN, UAP1, UBE2C, UBE2S, UBE2T, UCN, UFSP1, UGT2B4, ULK3, UNC5A, UQCC3, VAX2, VGF, VSTM2L, WDR97, YJEFN3, ZDHHC11, ZGLP1, ZIC2, ZIC5, ZMYND10, ZNF30, ZNF692, ZNF695, ZNHIT2, ZP1, ZP3

Column: mmc11.xlsx-G1_Positive-Names_of_the_transcripts_with_Gi1_0_015
Caption: Table S11
Genes (977): ABCA8, ABCC3, ABCC9, ABCD2, ABCG2, ABI3BP, ABO, ACOT11, ACOX2, ACSF2, ACSL4, ACSS3, ACTA1, ACTA2, ACTC1, ACTG2, ACTN2, ADAM19, ADAM22, ADAM23, ADAM33, ADAMTS15, ADAMTS5, ADAMTSL3, ADCY5, ADGRA2, ADGRB3, ADGRD1, ADGRG5, ADGRG6, ADGRL3, ADH1B, ADRA1A, ADRA1D, AFAP1L2, AFF2, AHNAK2, AKAP19, ALDH1A2, ALDH1L2, ALDH3A1, AMPH, ANGPT1, ANGPTL1, ANK2, ANKRD35, ANKRD53, ANO1, ANO4, ANO5, ANXA8, AOC3, AOX1, APCDD1L, APOB, APOBEC3C, APOBEC3D, APOBEC3G, AQP5, ARHGAP20, ARHGAP23, ARHGEF28, ARK2C, ARL10, ARL4D, ARMCX1, ARMH4, ASB2, ASPA, ASTN1, ASXL3, ATCAY, ATP1A2, ATP1B2, ATP2B4, ATP6V0A4, ATP6V0D2, ATRNL1, AVPR1A, B3GALT2, B3GNT3, B3GNT8, BCHE, BCL11A, BCL11B, BDKRB2, BDNF, BEX1, BHMT2, BMP3, BMP5, BMP7, BMPER, BNC1, BNC2, BNIPL, C16orf89, C1QTNF7, C3, C3orf70, C7, CA14, CA3, CACHD1, CACNA2D1, CACNA2D3, CADM3, CALML3, CAMK1D, CAMK1G, CAMK2A, CAMK4, CAND2, CAPN6, CAPN8, CAPNS2, CASP1, CASQ1, CASQ2, CAV1, CAV2, CAVIN2, CCBE1, CCDC178, CCDC181, CCDC69, CCDC8, CCDC80, CCDC85A, CCDC89, CCK, CCL21, CCN5, CCND2, CCNI2, CD177, CD1C, CD1E, CD200, CD207, CD300LG, CD38, CD3G, CD40, CD69, CDH17, CDH19, CDH2, CDH22, CDH23, CDHR1, CDKL1, CEACAM6, CELF2, CEND1, CES1, CFB, CFH, CFTR, CH25H, CHAD, CHI3L2, CHL1, CHODL, CHP2, CHRDL1, CHRDL2, CHRFAM7A, CHRNA7, CHST15, CHST2, CHST3, CHST6, CHST9, CKM, CKMT2, CLCA2, CLCA4, CLCNKB, CLDN10, CLDN11, CLEC10A, CLEC3A, CLEC9A, CLIC6, CLIP3, CLMP, CLU, CLVS2, CLXN, CMTM5, CNN1, CNR1, CNTFR, CNTN1, CNTNAP1, COL13A1, COL14A1, COL17A1, COL21A1, COL22A1, COL23A1, COL27A1, COL4A4, COL4A6, COL9A1, CORO2B, CP, CPA6, CPEB1, CPED1, CPNE6, CPXM1, CRABP1, CRABP2, CRHBP, CRIP3, CRTAC1, CRYAB, CSF3, CSRNP3, CSTA, CTF1, CTSE, CTSG, CTTNBP2, CX3CL1, CXCL1, CXCL13, CXCL17, CXCL2, CXCL5, CXCL6, CXCR2, CYP11A1, CYP24A1, CYP27A1, CYP27C1, CYP2S1, CYP3A5, CYP3A7, CYP4B1, CYP4F12, CYP4F22, CYTL1, DAAM2, DAB1, DACT3, DAPL1, DAPP1, DCHS2, DDIT4L, DDR2, DEFB1, DES, DGKG, DKK1, DKK3, DLK2, DMBT1, DMD, DMKN, DNAJB4, DNASE1L3, DOC2B, DPT, DPYS, DRC11, DRD1, DSC3, DSG3, DUOX1, DUOX2, DUOXA1, DUOXA2, DUSP5, DYNC1I1, DZIP1, ECRG4, EDIL3, EDN3, EDNRA, EDNRB, EFEMP1, EFNA5, EFS, EGFL6, EHD2, ELF4, EMX2, ENPP6, EPCIP, EPHA2, EPHA3, EPHB1, EPHX3, EPSTI1, ERN2, ESPNL, EVC2, EVPLL, EYA1, EYA4, FABP3, FAIM2, FAM107A, FAM124A, FAM162B, FAM167A, FAT2, FAT3, FAT4, FAXDC2, FBLN1, FBN2, FBXO17, FCER1A, FERMT1, FGF10, FGF2, FGF7, FGFBP1, FGFR2, FHL1, FHL2, FHL5, FHOD3, FILIP1, FILIP1L, FLNA, FLNC, FLRT2, FLRT3, FMN2, FMO2, FOLR1, FOSB, FOSL1, FOXF1, FOXI1, FOXP2, FOXQ1, FREM2, FRMD3, FRMD6, FST, FUT2, FUT3, FXYD1, FXYD6, GABRE, GABRP, GAL3ST3, GALNT5, GALNT9, GALR1, GAS1, GATA3, GATA5, GATM, GBP1, GBP6, GCNT4, GCOM1, GDF10, GDF5, GDF7, GEM, GFRA1, GFRA3, GGT6, GIPC2, GJA1, GJB3, GJB4, GJB5, GJC1, GLDN, GLI2, GLI3, GLIS1, GNAL, GNAO1, GNAZ, GPLD1, GPM6A, GPR173, GPR39, GPR87, GPRASP1, GPRC5B, GPRIN3, GPX2, GPX3, GRIA3, GRIN2A, GSTA1, GSTM1, GSTM2, GSTM5, GSTP1, GXYLT2, HAAO, HACD4, HAS2, HCAR3, HECW1, HEPH, HFE, HGF, HHIP, HIF3A, HLF, HMGCLL1, HOGA1, HOXA7, HOXD10, HOXD11, HOXD13, HPD, HPSE2, HR, HRH2, HS3ST3A1, HS3ST3B1, HSD11B1, HSD17B13, HSPA4L, HSPB3, HSPB6, HSPB7, HSPB8, ID1, ID4, IGDCC4, IGF2BP2, IGSF1, IL1B, IL33, IL33R, IL36R, IL6, IL6ST, IL7R, ILDR2, INAVA, INMT, INPP5D, INSRR, INSYN2B, IP6K3, IQSEC3, IRAG1, IRAG2, IRAK3, ISL1, ISM2, ITGA1, ITGA2, ITGA8, ITGA9, ITGB1BP2, ITGB3, ITGB4, ITGB6, ITGB8, ITIH5, ITPRIPL1, JAKMIP2, JAZF1, JCHAIN, JPH2, JPH4, KANK4, KCNAB1, KCNB1, KCNJ15, KCNJ3, KCNJ5, KCNJ8, KCNMA1, KCNMB1, KCNQ4, KCNQ5, KCNS1, KCNS2, KCNT2, KCTD14, KIAA0408, KIAA1210, KIAA1614, KIRREL1, KIT, KLF8, KLHL14, KLHL30, KLHL4, KRT13, KRT14, KRT15, KRT16, KRT17, KRT23, KRT4, KRT5, KRT6A, KRT6B, KRT7, KSR1, KY, L1CAM, L3MBTL4, LAMA2, LAMB3, LAYN, LCN2, LDB3, LEPR, LGI3, LGR6, LINGO2, LIX1, LMO3, LMOD1, LONRF3, LPA, LPAR1, LRCH2, LRFN5, LRP1B, LRP4, LRRC2, LRRK2, LRRN3, LSAMP, LTF, LURAP1, LY6D, LY6G6D, LY75, LYVE1, MACC1, MAL, MAMDC2, MAML2, MAMLD1, MAOB, MAP1A, MAP1B, MASP1, MCC, MCF2, MECOM, MEIS1, MEIS2, MET, METTL24, MFAP5, MFSD2A, MLC1, MMP16, MMRN1, MPP2, MPZ, MR1, MRGPRF, MROH7, MS4A1, MSLN, MSRB3, MTCL3, MTMR8, MUC15, MUC16, MUC4, MXRA5, MYH11, MYH6, MYL3, MYL9, MYLK, MYOC, MYOCD, MYOF, MYOM1, MYORG, MYOT, MYOZ2, MYOZ3, NACAD, NAV2, NCAM1, NCCRP1, NDNF, NDP, NECAB1, NEFH, NEFL, NEFM, NEGR1, NELL1, NEXN, NFATC2, NGFR, NHS, NHSL2, NID1, NIPAL4, NKAPL, NLGN1, NLGN3, NMUR1, NOS1, NPAS4, NR4A3, NRG1, NRG2, NRK, NRP2, NRXN1, NT5E, NTF4, NTN1, NTN4, NTRK2, NTRK3, NXPE4, NYNRIN, OCA2, OGN, OLFM4, OLFML1, ORM1, OXER1, P2RX1, P2RX2, P2RX7, P2RY10, P2RY12, P2RY2, PADI2, PAGE4, PAK3, PAK5, PALLD, PALM2AKAP2, PAPPA, PCDH10, PCDH18, PCDH7, PCDH8, PCDH9, PCDHGA12, PCDHGA9, PCDHGB7, PCP4, PCP4L1, PCSK2, PCYT1B, PDE1C, PDE3A, PDE5A, PDGFC, PDGFRA, PDK4, PDPN, PDZRN4, PEAK1, PEG10, PENK, PGAP4, PGCKA1, PGM5, PGR, PHYHIP, PI16, PIEZO2, PIGR, PIK3C2G, PIK3CG, PIP5K1B, PIPOX, PLA2G4D, PLAAT5, PLAC8, PLAC9, PLAG1, PLBD1, PLCL1, PLCL2, PLEKHH2, PLN, PLP1, PLPP7, PLSCR4, PLXNC1, PMP2, PNMA8A, PNMT, POF1B, PON3, POPDC2, POU2AF1, PPARGC1A, PPP1R12B, PPP1R1A, PPP1R3C, PPP2R2B, PRDM6, PRDM8, PREX2, PRICKLE2, PRIMA1, PRKCB, PRKCQ, PRKG1, PRODH, PROK1, PROM1, PRPH2, PRRX1, PRSS12, PRSS16, PRSS35, PRTFDC1, PTCHD1, PTGDS, PTGER2, PTGER3, PTGIS, PTGS1, PTGS2, PTPRZ1, PYGM, QPRT, RAB38, RAB9B, RADX, RARRES1, RASGRF2, RASL12, RBFOX1, RBFOX3, RBMS3, RCAN2, RGMA, RGN, RGS13, RGS22, RGS7BP, RGS9, RHBDL3, RHCG, RHOF, RIPK3, RIPOR2, RNASE7, RND2, RND3, RNF112, RNF128, RNF175, ROBO1, ROBO2, ROR1, ROR2, RPE65, RPRM, RSPO1, RSPO2, RSPO3, RUNX1T1, S100A14, S100A2, S100B, S1PR5, SACK1B, SALL1, SAMD12, SAMD14, SBSPON, SCARA3, SCARA5, SCGB1A1, SCGB3A1, SCHIP1, SCN2B, SCN5A, SCN7A, SCRG1, SCUBE3, SELE, SEMA3A, SEMA3D, SEMA5A, SEMA6D, SEMG1, SERPINA5, SERPINB1, SERPINB11, SERPINB3, SERPINB4, SERPINB5, SERPINF1, SERTAD4, SEZ6L, SFRP1, SGCA, SGCG, SHISA9, SHISAL1, SLC14A1, SLC16A4, SLC16A5, SLC16A7, SLC18A2, SLC24A3, SLC27A6, SLC2A4, SLC2A5, SLC2A9, SLC34A2, SLC38A3, SLC38A5, SLC39A2, SLC47A1, SLC52A1, SLC5A8, SLC7A4, SLC8A1, SLCO3A1, SLCO4C1, SLFN12, SLIT2, SLITRK2, SLITRK3, SLITRK6, SMOC1, SMTNL2, SNAI2, SNAP25, SNCAIP, SNCG, SOCS3, SORBS1, SORCS1, SORCS2, SOSTDC1, SOX10, SOX15, SOX2, SOX5, SPARCL1, SPATA18, SPEG, SPIB, SPMIP5, SPMIP8, SPOCK3, SPON1, SRD5A2, SRL, SRPX, SSPN, SSTR2, ST6GALNAC2, ST8SIA1, STAC, STAC2, STARD8, STK33, STOX2, STUM, STXBP5L, SULT1C4, SV2A, SYNDIG1, SYNM, SYNPO2, SYT10, SYT11, TAGAP, TAGLN, TBX4, TBX5, TCEAL2, TCEAL7, TCF21, TCF7L1, TENM2, TENT5B, TF, TG, TGFB1I1, TGFBR3, TGM1, TGM4, THSD7B, TIMP4, TLR1, TLR10, TLR3, TMEM106A, TMEM108, TMEM132C, TMEM200B, TMEM213, TMEM35A, TMEM40, TMEM71, TMLHE, TNNT3, TNS1, TNS4, TP63, TPM2, TRHDE, TRIM22, TRIM29, TRIM6, TRIM9, TRO, TRPC1, TRPC4, TRPC6, TRPV4, TSHZ2, TSLP, TSPAN11, TSPAN18, TSPAN2, TWIST2, UBXN10, UNC5B, UNC5C, UNC5D, UPK1A, USP44, VCL, VGLL1, VGLL3, VIPR2, VIT, VSIG2, VSNL1, VSTM4, VTCN1, VWA5A, WFDC1, WFDC2, WFIKKN2, WIF1, WIPF3, WNT10A, WNT16, WNT2, WNT2B, WNT3A, WNT6, WSCD2, XG, XKR5, ZEB2, ZFPM2, ZNF154, ZNF185, ZNF208, ZNF366, ZNF423, ZNF488, ZNF516, ZNF536, ZNF655, ZNF660, ZNF711, ZNF750, ZNF804A

Column: mmc11.xlsx-G2_Negative-Names_of_the_transcripts_with_Gi2_-0_02
Caption: Table S11
Genes (44): C19orf33, CCDC85B, CDC42EP5, CLVS1, COX7A1, CRIP3, CRYGS, DEFB1, EGFL8, FXYD1, GUCY2D, HAPLN2, IFI27L2, KRT13, KRT15, KRT7, LIME1, MSLN, MUSTN1, NICOL1, NPFF, PAGE4, PCP2, PCP4, PLAC9, PPP1R14A, PRSS50, RARRES2, S100A2, SCGB3A1, SNCG, SYCE1L, SYNC, TCAP, TFF3, TNFSF12-TNFSF13, TNNC2, TPM2, UCN, UGT1A6, VSIG2, WFDC2, WNT6, ZNHIT2
